Paper: PMC11048509
Source: Rummagene, which extracts columns of genes from supplementary tables. Genes are given as human symbols even where the study used another organism, and not in the table's order.

Column: biomimetics-09-00205.nxml-Table_6-F
Genes (8): F8, F5, F2, ATP5PF, F10, F7, F9, F3
